Paper: PMC7131892 (part 90 of 222)
Gene lists read by software from the paper's tables and supplementary files (Rummagene). Names were converted to human gene symbols, whatever the organism studied; row order is not kept.

Column: NIHMS1554664-supplement-Sup_DataSet_4.xlsx-GO_BD_FB-Unnamed_12
Genes (255): AARS1, ABCB4, ACAT1, ACD, ACIN1, ACOD1, ACOT7, ACVR2B, ADIPOR2, AGA, AGO1, AKAP8L, ALAS1, ANK1, ANLN, AOC1, AP1M1, AP3D1, AP4E1, APOA1, APOC3, APOE, ARHGAP44, ASIC4, BAG4, BCAR1, BIRC3, BMAL1, BTAF1, CACNA1D, CAD, CASC3, CBL, CCAR2, CCDC88C, CCL2, CCL26, CD4, CD40, CD59, CD9, CDC14B, CDC42, CDC6, CDH10, CDH3, CDKL3, CETP, CHMP1A, CHRNA3, CHRNA4, CLTCL1, COL11A1, COX5B, CPEB4, CRHBP, CRY1, CSF3, CX3CL1, CYBA, CYP26B1, CYP46A1, DDX25, DGAT2, DHX15, DHX9, DISC1, DMRT3, DNAJC11, DNAJC25, DNM2, DOT1L, DPEP1, DRD4, DTNBP1, DYNLL1, EDN1, EHD2, EHD3, ELAVL1, ELMO2, ELOVL1, ERCC1, FABP5, FAS, FASLG, FBXW7, FCGR1A, FOXC1, FOXP1, FUZ, FYN, GAL3ST1, GCKR, GLI2, GOPC, GPI, GSK3B, GSTO2, HAPLN4, HDAC4, HDAC7, HELLS, HGF, HIRA, HSD17B6, HSP90AB1, HTR2B, HTR7, IGF1, IGSF9B, IK, IL2, ISL1, ITCH, KCNA1, KDM2B, KIF14, KITLG, KPNA3, LGMN, LTK, LUC7L, LYZL4, MACROH2A1, MACROH2A2, MAP2, MAP4, MAPK8IP2, MARK2, MAVS, MBTD1, MGST2, MLH1, MPO, MRI1, MTIF2, MYBPC2, MYH13, MYO1G, NCAPD2, NDUFS1, NEDD4, NEDD4L, NFIX, NHERF1, NLE1, NME5, NPM3, NPY, NQO1, NR1H4, NRG1, NT5C2, NUAK1, NUCB2, NUSAP1, OR8K1, OSBPL5, OTUB1, P2RX7, PAFAH1B1, PAX7, PCSK5, PDE4D, PDK2, PEX5L, PGM5, PHLDB1, PHPT1, PIAS1, PIEZO1, PIGH, PIK3C2A, PIK3IP1, PKD1, POLDIP3, POU2F2, PPARGC1A, PPM1F, PPP1R9B, PPP2R3A, PPP3CA, PRKACA, PRKAR2B, PRKCZ, PRXL2B, PSEN1, PSMA4, PSMB6, PTBP1, PTGS2, PTPRN, RAD23B, RAD51, RBX1, RFC2, RHAG, RHOA, RIPOR1, RNF216, RNF7, ROS1, RTN4R, SAMD4A, SART3, SCIN, SCMH1, SCN1B, SDCCAG8, SIPA1L3, SIRT1, SIRT2, SLC25A17, SLC25A19, SLC27A5, SLC32A1, SLC35H1, SLC37A4, SLC4A4, SLC4A8, SLC5A1, SMG6, SMPD3, SNRPB, SOAT1, SPAG9, SREBF1, STARD7, STIM2, STRAP, STX1B, SUPT6H, SYT13, SYT7, TACC3, TACR2, TFAP2B, THBS4, THRA, TIMM13, TLR3, TSPO, TYR, UBE2B, UBE2M, UBR2, UPF1, VMP1, WIPI1, XRCC3, XRCC5, YTHDC2, YWHAE, ZC3H3

Column: NIHMS1554664-supplement-Sup_DataSet_4.xlsx-GO_BD_FB-Unnamed_13
Genes (260): ABCA5, ACACB, ACADVL, ACHE, ACOT7, ACTR2, ADCY2, AIFM2, AKR1B1, AKT1, ALKBH5, ANLN, ANP32B, AP1M1, AP3D1, APEX1, APOA1, AQR, ARCN1, ASIP, ASPM, ATG16L1, ATP9A, ATXN1L, BAG5, BTBD1, C12orf57, CACNA1B, CAMK2B, CAMK2G, CAPN1, CAPN3, CAPZB, CASQ2, CASR, CBX3, CD4, CDON, CELF2, CELSR3, CENPA, CENPT, CISH, CLC, CLEC4M, CLU, CNGB1, CNTN1, COPS5, CORO1A, CRY1, CTDP1, CTNNA1, CTNNA2, CUL3, CX3CL1, CYBA, CYLD, CYTH3, DCN, DDX59, DHFR, DHODH, DNASE2, DNM2, DPEP1, DYNC1I2, DYNLL1, EDN1, ELAC2, ENDOU, EPHA4, EPHA8, ERLIN1, EZH2, F3, FABP5, FAF1, FAM13B, FGFR3, FLT1, FOXP1, FYN, GAL, GAPDH, GCKR, GCN1, GGT1, GNAS, GNAT1, GNRH1, GOLGA5, GOPC, GPRC5A, GRM5, GSK3A, GSK3B, GTF2F1, HDAC5, HELZ2, HIPK2, HNRNPC, HRH3, HTR2A, HTR5A, HYAL2, IFIH1, ITGA4, ITPKB, KCNA1, KCNQ2, KIF15, KITLG, KLC1, KLF6, KMT2A, LCAT, LMF1, LSS, LTK, MACROH2A1, MAP2, MAPK1, MARK2, MED25, MEF2A, MET, MGST1, MPO, MRE11, MVP, MYH9, NAA40, NCAPH2, NCOA6, NEDD8, NOD1, NOP53, NOS2, NOX3, NOX4, NR1H3, NR1H4, NUB1, OR5M9, OSBPL3, P2RX4, P2RX7, PAIP2B, PALS1, PAX6, PCGF6, PDLIM5, PEX6, PGLYRP4, PGM3, PHF23, PI3, PIAS1, PICALM, PIGH, PIGU, PLA2G10, PLA2G15, PLEKHA8, PLEKHG6, PNN, PON1, PPARGC1A, PPM1F, PPP2R2C, PRCP, PRKCQ, PRKCZ, PSMB1, PSMB4, PTBP1, PTPRN, PTPRS, PYY, RAB10, RAB21, RAB2A, RAPGEF3, RELA, REV3L, RGCC, RGS4, RHOA, RHOJ, RNASE1, RPP30, RSF1, SAMD4A, SAMHD1, SCIN, SCMH1, SDCCAG8, SEMA6A, SETD2, SEZ6, SF3B1, SH3YL1, SIRT2, SLC22A2, SLC25A17, SLC25A24, SLC2A3, SLC2A9, SLC44A2, SLC4A10, SLC4A11, SLC4A4, SLC7A14, SMARCD3, SNAP29, SNRPA, SNRPN, SNX1, SOS2, SPAST, SPO11, SREBF1, SRPK2, ST8SIA6, STK4, STN1, STX1B, STYK1, SUDS3, SULT2B1, TBC1D23, TBXAS1, TGFB1, THOC3, THRAP3, TIMM9, TIPIN, TMEM161A, TP73, TRIP11, TRPV4, TTBK2, TYR, UBE2K, UCKL1, UQCRB, UQCRC1, USP28, USP36, VAMP3, VEZT, VIM, WBP11, XAB2, YWHAE, ZMYND11, ZNF516, ZPR1, ZW10

Column: NIHMS1554664-supplement-Sup_DataSet_4.xlsx-GO_BD_FB-Unnamed_14
Genes (253): AASS, ACACB, ADGRA2, AFAP1L2, AGO3, AKR1B1, AP1B1, AP3D1, APBA1, APOA2, APOA4, APOE, AQR, ARFGEF1, ASF1A, ATP11B, ATP1A2, ATP9A, BABAM1, BBS4, BRCA2, BRD8, BRMS1L, CACNA1C, CACNA1S, CAD, CAPN3, CBFA2T3, CBL, CBX5, CCL22, CCL26, CDC23, CDH3, CENPB, CENPT, CEP68, CHCHD3, CHMP1A, CHRNA3, CHRNA4, CHRNE, CLEC16A, CNOT3, COL7A1, COMT, COPS7A, CSF3, CTCF, CTNNA1, CUL3, CYBA, CYP2D6, DDB2, DDX27, DEPDC1B, DNAJB7, DNASE2B, DNMT3A, DNPH1, DRD4, EAPP, EIF2AK2, EPHA4, EPHA7, EPS15, ERCC1, ERCC8, EYA2, EZH1, FAT1, FBXW7, FCGR1A, FGFR1, FKBP1B, FOXO3, FOXP1, FYN, GAL, GCKR, GET4, GMNN, GNAI3, GNB4, GSK3B, GSS, GTSE1, HADHA, HDAC7, HIF1A, HOMER3, HPCA, HRH2, HSPB1, HTR6, IFT80, IGFBP5, IRAK3, JPH3, KARS1, KCNC1, KCNMB4, KCTD9, KDM2B, KMT2E, KPNB1, LHX5, LRP1, LTF, LUC7L2, LYG2, MAP2, MAP4, MAPK14, MEF2C, MERTK, MRE11, MRTO4, MSH4, MTFR1, MUSTN1, MYF6, MYH13, MYL6, MYOM2, NAA40, NCOA2, NDC1, NDFIP2, NDUFS1, NFATC3, NGEF, NGFR, NISCH, NME1, NOX4, NR1H4, NR2E1, NRP1, NSUN2, NTSR1, NUCLEOLIN, NUS1, NUSAP1, OGDH, OR14K1, OSBPL3, OSBPL5, OTUB1, P2RX7, PALB2, PALS1, PARP10, PDGFRA, PEX1, PGLYRP1, PI4K2B, PIAS4, PICALM, PIGU, PIK3C2A, PIN1, PITX3, PKD1, PLA2G1B, PLA2G3, PPARGC1A, PPP1R12A, PPP2R5C, PPP5C, PRKCD, PRKCZ, PRKD3, PRPF3, PSMB10, PTGS2, PTPRN, PTPRU, R3HCC1, RAD50, RANBP9, RARA, RBM14, RELA, RHOA, RNASET2, RNF14, RPTOR, RPUSD2, RTN4R, SACK1D, SBNO2, SCARB1, SCFD1, SEZ6, SEZ6L, SF3B2, SFSWAP, SH3GLB1, SIRT1, SIRT2, SLC11A2, SLC18A1, SLC26A3, SLC2A8, SLC44A2, SLC44A5, SLC4A11, SLC67A1, SLC8A3, SLPI, SMG6, SMPD3, SNAP23, SP100, SPDL1, SPI1, SPTBN2, SREBF1, SRI, SRPK2, SYTL2, TBC1D22A, TBXA2R, TECR, TGFB1, THOC5, THRAP3, TIE1, TLR9, TMSB10, TNIP3, TOMM34, TRIM63, TSEN2, TSPO, TUBA1B, UBE2B, UBE2M, UBR2, UFL1, UQCRQ, USP13, VIM, VIP, VNN1, VTI1B, WIZ, YWHAE, ZCCHC8, ZDHHC8, ZFYVE16, ZRANB1

Column: NIHMS1554664-supplement-Sup_DataSet_4.xlsx-GO_BD_FB-Unnamed_15
Genes (257): ABCA7, ABCG1, ABL1, ACAT2, ACD, ACOX3, ACSBG1, ACTR2, ADORA2A, AGO3, AGPAT4, AGRP, ANKRD53, AP1B1, AP2S1, AP3B2, AP3D1, AP4E1, APH1A, APOC3, ARRDC3, ASH1L, ASTE1, ATP1B3, ATP2A2, ATP5F1B, ATP5PB, ATP9A, AZIN2, BAHD1, BMP6, BPGM, BRCA1, BRD9, BRMS1L, C9, CABP7, CACNA1D, CACNA1I, CAD, CALM3, CARM1, CASC3, CASQ1, CCL17, CD33, CD4, CD74, CDC42, CDC7, CDC73, CDH3, CDK5RAP3, CDON, CERS4, CETP, CGNL1, CHFR, CHRNE, CNOT3, COPS5, COX7B2, CPS1, CRH, CTDP1, CTSF, CYBA, CYP1B1, CYP2D6, CYP3A5, DAB2IP, DAG1, DCUN1D5, DDX11, DEPDC1, DGAT2, DYNC1I2, DYNLL1, EFNA3, EP300, EPB41L5, EPHA4, ERLIN1, EZH2, EZR, F7, FBXO31, FGF10, FGF21, FGFR2, FLT1, FLT3LG, FYN, GAL, GAL3ST1, GAPDH, GAS6, GCK, GEMIN2, GLI1, GLI2, GLRB, GNAI3, GNAS, GOPC, GRM1, GTF3C2, H2AZ2, HACD3, HDAC9, HGF, HIP1, HNF1A, HTR2A, HTR4, HYAL2, IFIH1, IGFBP5, IL4R, INPP4A, INSRR, IREB2, IRF3, ITGAL, JAM3, KCNA1, KDM4B, KMT5B, KPNB1, KRI1, LHX5, LIMCH1, LMAN1, LMAN1L, LRP1, LTF, LZTS1, MACROH2A1, MAP2K7, MAPK3, MAPKAPK5, MCL1, ME1, MEF2A, METTL21C, MGLL, MGST1, MRE11, MTAP, MTPN, MTREX, MYF5, MYL9, NDC1, NDUFB2, NDUFS1, NFE2L2, NME2, NME5, NPC1L1, NR1H2, NRXN3, NSF, NSMAF, NUCLEOLIN, OR8J3, ORMDL3, P2RX3, P2RX7, PDE4D, PDGFB, PDGFRB, PEX10, PIGH, POLD1, POU1F1, PPARGC1A, PPP1R15A, PPP1R9B, PPP2R2C, PPP3CA, PRKACA, PRKCZ, PRPF39, PRPF6, PRSS8, PTK2B, PUM2, PVR, RANBP9, RAPGEF2, RAPGEF3, RASGRF1, RBFOX1, RELA, RGCC, RGS4, RHAG, RHOA, RNASE1, RORA, RPP14, RTN4R, SAA2, SALL1, SCN2A, SELE, SEMA3G, SEMG2, SETD6, SETDB1, SEZ6, SFSWAP, SGTA, SHANK2, SIRT1, SIRT4, SLC1A3, SLC25A17, SLC25A24, SLC26A4, SLC30A9, SLC37A4, SLC44A5, SLC4A9, SLC5A2, SLC66A1, SNAP23, SNX1, SORBS1, SPAG4, STAU1, STRAP, STX1B, STX4, SYT7, TAF2, TCP1, THOC5, TIMM21, TNFAIP3, TNRC6A, TP73, TSEN2, TSPO, TTBK2, USP36, VAC14, VCL, WBP4, WWTR1, XPA, YTHDC2, ZCCHC8, ZNF304, ZPBP, ZPR1

Column: NIHMS1554664-supplement-Sup_DataSet_4.xlsx-GO_BD_FB-Unnamed_16
Genes (262): ABCC2, ACOD1, ACOT7, ACTN2, ACVRL1, ADORA1, ADORA2A, AGO1, AGO3, AGO4, AGT, AIFM2, ALAS1, ALDH3B1, ALOX5, ANLN, ANP32B, AP3D1, AP4S1, APOA1, APOC3, AQP10, ASIP, ASPM, ATF2, ATP11A, ATP5PB, AXL, AZIN2, BABAM2, BAG4, BCL11B, BIN3, C1QTNF3, CACNB2, CACNG5, CALM1, CAMK2B, CAMSAP3, CASQ1, CBX3, CCDC88C, CD2, CDAN1, CDC42EP2, CHKA, CLASP1, CLTCL1, CLU, CNIH4, COPS4, COX8A, CPEB2, CTNNA1, CTNNA2, CTNS, DAB2IP, DCLK1, DDX11, DLX5, DNMT1, ECHDC1, EDN1, EFNA5, EIF2AK2, EIF4B, ELN, ELOVL3, EME1, EML1, EPS15, ERI1, EZH2, FAM13B, FGFR1, FGFR3, FH, FOXO3, FYN, FZD3, GATA3, GGA2, GGT1, GGT7, GHRL, GLI2, GLI3, GNAO1, GNB1, GPC1, GRIN2D, GSTO1, HDAC4, HDAC5, HIPK2, HNF4A, HNRNPA2B1, HNRNPM, HOXA5, HRH3, HSPA5, HSPB1, HTR1A, HTR1E, HTR2A, HYAL1, ICMT, IREB2, ISL1, IYD, KCNAB2, KCNJ13, KDM4C, KLC2, KLHL20, KPNA1, LCAT, LHPP, LILRB2, MACROH2A1, MAGOHB, MAP2, MAP3K11, MAPK1, MARK2, MBD2, MCOLN3, MYH10, MYL2, MYOM1, MYOM2, NAALAD2, NBN, NCAPG, NCK1, NDUFB2, NEDD4, NFATC2, NHERF1, NLK, NLRP2, NME5, NMU, NOX4, NPPA, NR1H3, NR1H4, NR4A2, NRP1, NT5C, NTSR1, NUP85, NUTF2, OAZ3, OGDH, OR5I1, OSBPL5, OSBPL9, PADI2, PALS1, PARP10, PDCD10, PDE4D, PDPR, PEX19, PI4K2B, PIK3C2A, PIK3CB, PIKFYVE, PIN1, PITPNM2, PKM, PKN2, PLCG1, POLR1G, POP5, PPARGC1A, PPM1A, PREX2, PRKACB, PRKAG1, PRKCA, PRKCB, PRKCZ, PRKD2, PRPF40A, PSME4, PTPN12, PTPN23, PTPRT, PTPRU, PUS1, PXN, QKI, RAB11A, RAD51, RAPGEF3, RELB, RFC1, RFFL, RGS4, RNASE1, RNASEL, RNF216, RNF8, ROS1, RPL11, RPS19, RPTOR, RTF1, SAA4, SCARB1, SCN7A, SCNN1A, SEC31B, SESN1, SF3A1, SIRT1, SIRT2, SIRT4, SLC10A1, SLC22A2, SLC25A17, SLC26A3, SLC27A5, SLC28A2, SLC4A3, SLC8A3, SLK, SMARCB1, SMU1, SNRNP40, SREBF1, ST8SIA6, STAG3, STRN4, STX10, STX1B, TAB2, TACR1, TBC1D22B, TGFB1, THOC3, TIGAR, TMEM161A, TNIP3, TNR, TP63, TSPAN14, TXK, UBA6, UBE2B, UBR2, VAMP3, VCL, VRK2, WIPI1, XRCC5, YBX3, YEATS4, YWHAE, ZNF207

Column: NIHMS1554664-supplement-Sup_DataSet_4.xlsx-GO_BD_FB-Unnamed_17
Genes (252): ABAT, ABCA2, ACAT2, ACO2, ACSL3, ANGPT2, ANK3, AP1B1, AP2S1, APAF1, APOA2, APOB, APOBEC3H, APOC2, APOE, ARHGAP42, ASH1L, ASH2L, ATP11B, ATP5F1E, ATP6V1D, BCHE, BMPR1A, BRCA2, CAD, CALCB, CALM3, CARD10, CASC3, CASP8, CATSPER1, CBFA2T3, CCL2, CCL24, CCNB1IP1, CDH1, CDK5, CDKN1B, CENPB, CENPQ, CENPT, CEP68, CHAC2, CHRNA4, CLP1, CLTCL1, CLU, COG4, COX5A, CRAT, CTSC, CUL4A, CUL9, CYP46A1, DAPP1, DCLK3, DDX20, DEPDC1B, DHX9, DNM2, DNMT3A, DPEP1, EDC4, EDN1, EDN2, EIF4EBP2, EIF4G1, EML1, EPHA8, EPHB2, EVI5, EZH1, EZH2, EZR, FBH1, FGF4, FLT1, FRMPD1, FYN, GAL, GAPDH, GART, GATA3, GCK, GLI3, GLRX2, GLTP, GNB1, GRIA1, GRIK5, GSR, GSTO1, GTF3C3, HEXB, HIP1R, HNF4A, HSP90AA1, HSPB1, HSPD1, HTR1B, HYAL2, IDO1, IFT57, IGF1R, IK, IL2, ILF3, INCENP, INPP5K, ITGB3, ITPA, JPH1, JPH2, KIF16B, KIF1C, KIF22, KITLG, KMT5C, LAMTOR3, LETMD1, LMAN1, LRCH4, LRP11, LTBP1, LTF, LYPLA2, MACROH2A1, MAP1LC3A, MAPK1, MAPKAP1, MARK2, MAVS, MEF2A, MEF2C, MIIP, MPP4, MRPL44, MTPN, MUL1, MUSK, MVP, MYO16, MYO18B, MYO3B, NCALD, NCOA6, NDC1, NFE2, NGEF, NME1, NOS1, NOS1AP, NQO1, NR1H2, NR4A3, NRG3, NSF, NT5C, NTSR1, NUCKS1, NUP160, NUTF2, OAZ3, OCA2, OR10H3, OR9K2, OSBPL3, P2RX4, PAX2, PEX2, PIAS1, PIGU, PIGV, PIK3CD, PIKFYVE, POLA2, PPARGC1A, PPIF, PPP1R9B, PRKACA, PRKAG1, PRKCD, PSMB1, PSME4, PTPN3, PXN, RAB11FIP2, RAB25, RAB27A, RAB29, RGS4, RHOA, RIPK1, RNASE2, RNASEL, ROM1, RORA, RPA1, SAMHD1, SAR1A, SCAP, SETD6, SF3A1, SFPQ, SIK1, SIRT1, SIRT2, SKIC8, SLC22A14, SLC22A7, SLC25A19, SLC26A8, SLC27A5, SLC2A12, SLC32A1, SLC44A2, SLC46A1, SLC5A7, SLC8A3, SMC3, SNAP29, SNRPB, SNRPD3, SPAST, SPO11, SRSF1, ST3GAL2, STX1A, TAB2, TAOK2, TEAD2, TESPA1, THRAP3, TNFRSF1B, TOX4, TP73, TRIM63, TRIP13, TRPM4, TRPV4, TSSK6, TUT4, TXN2, UBA3, VEGFA, VRK2, WIPI1, YBX1, YBX3, YWHAE, ZMYND11, ZNF516

Column: NIHMS1554664-supplement-Sup_DataSet_4.xlsx-GO_BD_FB-Unnamed_18
Genes (250): ABCA2, ABCB1, ABCB11, ABTB1, ACACB, ACAP1, ACD, ACO2, ACSBG2, ACVR1C, ADORA2A, ADRB2, AKT1, ANK3, AP1M1, AP4S1, APOA1, APOC3, ARRDC3, ASPDH, ATP2B4, ATP2C1, ATP6V1H, BAG4, BCL3, BLNK, BRCA1, BRCA2, BRD4, CACNA1C, CAMSAP3, CAPG, CATSPER2, CBFA2T3, CCND2, CD59, CDC42, CDH11, CDKN2A, CELF1, CENPQ, CHMP2B, CHRNA4, CHRNB4, CHRNE, CLASP1, CLEC16A, COASY, COPS3, CPSF6, CREB3, CRH, CRK, CTNS, CYC1, DAB2IP, DAPK2, DDHD2, DDX17, DDX56, DHFR, DHODH, DHX8, DKK3, DMAC2L, DNAH1, DNM2, EDN1, EIF2B4, EIF4A3, EIF4B, ELAVL1, EPHA3, EPN2, ERCC6, ERRFI1, ETFB, FBXW7, FERMT2, FGFR1, FGFR2, FLNB, FLT3LG, FOXP1, FOXRED1, GAB1, GAL, GAPDH, GCKR, GGT6, GINS1, GLG1, GLI1, GLI2, GNL3, GPC1, GUCA2B, HBEGF, HCAR2, HMOX1, HSPH1, HTR2B, IGF1, IL2RA, INCENP, ISL1, KCNJ3, KCNK2, KDM4A, KDM4B, KIF1A, KLHL20, KPNB1, LAMTOR2, LGALS3, LRCH4, LRP5, MACROH2A1, MAD2L1BP, MAP1LC3B, MAPK1, MAPK3, MCAT, MED17, MGST1, MIPEP, MLH1, MLYCD, MRE11, MRPL44, MSH4, MSMO1, MTHFD1, MYL2, MYO1G, MYOCD, MYOG, NAA40, NCAN, NLE1, NME5, NOB1, NOP53, NOS1, NOX4, NSF, OASL, OBP2B, OGDH, OR10H2, OSBPL2, OSBPL5, P2RX7, PABPC1, PARP10, PARP9, PAX2, PDE4B, PDE5A, PEX7, PHLPP1, PIAS2, PIAS4, PICALM, PIK3C3, PIK3CB, PIK3R1, PIN1, PIP5K1A, PITX3, PLG, PMEPA1, PNKP, POLR1B, PON3, PPP1R9B, PPP2R1A, PPP3CA, PPP5C, PRKACA, PRKACG, PRKAR1A, PRKRA, PTK2B, PXN, RAB10, RAB8B, RAP1A, RASSF1, RBBP5, RBM14, RHOC, ROCK1, RPS6KA2, RRN3, SAA1, SDCCAG8, SFSWAP, SGIP1, SGPP2, SIRT1, SLC12A4, SLC18A2, SLC22A13, SLC23A2, SLC25A20, SLC25A25, SLC38A7, SLC4A10, SLC4A9, SLC5A10, SLC5A7, SLC6A4, SMARCB1, SMARCE1, SMC4, SMG6, SNRPB2, SNU13, SORT1, SPINT4, SPPL3, SRI, STX10, SYNGR3, TERF2, TGFB1, TMOD1, TNFRSF8, TNRC6B, TRIM28, TRPC3, TRPM3, TSC2, TSEN34, UBE2B, UNC13A, VCL, VPS4A, VRK1, VTI1B, WFS1, WNT8B, YBX3, YKT6, YTHDC2, YWHAE, ZDHHC2, ZDHHC5, ZEB2

Column: NIHMS1554664-supplement-Sup_DataSet_4.xlsx-GO_BD_FB-Unnamed_19
Genes (245): AARS1, ADD1, AFTPH, AHCY, AKAP6, AMBRA1, AP3B1, APBA1, APOA2, APOB, APOE, ARHGEF2, ATP5F1B, ATP5PB, BMP1, BMP4, BRD8, C4BPA, CACTIN, CAD, CALM3, CAPZB, CASC3, CASP5, CAV1, CCNB1IP1, CD2, CD74, CDCA5, CDON, CEACAM6, CELF4, CENPA, CETP, CHADL, CHMP5, CHRNA2, CHRNB4, CLIC4, CLIP3, CLNS1A, COPS4, CP, CSK, CTNNA1, CTSA, CXCL12, CYBA, CYFIP2, DCUN1D2, DDX11, DDX20, DDX46, DGKQ, DNAH6, DNM2, DNMT1, DRD2, DYNC1I2, EFNA1, EIF3A, ELOC, EP300, EPHA6, FADS1, FGD4, FGFR3, FLOT2, FLT4, FRMD6, FRY, FTCD, G6PC3, GABRA4, GGA2, GHRL, GLI1, GLI2, GLI3, GNPAT, GOSR2, GRHL2, GRIN1, GRIN3B, GSS, HAVCR2, HDGFL3, HGF, HNRNPA1, HOMER2, HSD17B12, HSPD1, IL1A, IL4R, IMMT, INS, IPPK, IRAK3, ITGA4, ITIH3, KAT6B, KCNA5, KCNK2, KCNS1, KCTD13, KDM3B, KIF14, KIF20A, KIF2A, KIF2B, LCAT, MAP2, MARK3, MEOX2, MLH1, MUS81, MYH9, MYOM2, MYOT, MYRF, MZF1, NCAPD3, NCBP3, NDC1, NDFIP1, NECAB2, NEDD4, NEDD4L, NFE2L2, NOB1, NPPA, NQO1, NUP98, OGDH, OPLAH, OR5T3, OR8I2, OSBPL2, OSBPL6, OSBPL8, P2RX4, PABPC1, PARP1, PAX2, PCM1, PCSK6, PDE4B, PDE9A, PDPK1, PDPR, PEX26, PGLYRP1, PHF5A, PI4KB, PICALM, PINK1, PML, POMC, PPARGC1A, PPP1R12A, PPP2R2C, PPP3CA, PPP3CB, PREX2, PRKACA, PRKCD, PRMT1, PRODH, PSEN1, PSMA6, PTGS2, RAB3GAP1, RACGAP1, RAF1, RALB, RASGRF2, RFC5, RHAG, RINT1, RPH3A, RPP30, SALL4, SAP18, SCAMP3, SCN11A, SCTR, SETDB1, SGK2, SLC17A7, SLC18A3, SLC22A14, SLC25A17, SLC25A20, SLC32A1, SLC44A1, SLC44A2, SLC45A3, SLC4A3, SLIT2, SMAD7, SMOC2, SNCA, SNPH, SNRPA1, SNX1, SOAT1, SPA17, SPAG4, SPAST, SPCS1, SPDL1, SREBF1, SRF, SRI, STAC3, STARD3, STX4, SUB1, TACC3, TDP1, TESK2, TFB1M, THRAP3, TIGAR, TMED2, TMEM97, TOP2A, TP53BP1, TP53INP2, TPH1, TPR, TRIM28, TSC2, TSG101, TWIST1, TXK, TYR, UGDH, UQCR10, UROS, WDR62, WFS1, YWHAE, ZNF106, ZNF540

Column: NIHMS1554664-supplement-Sup_DataSet_4.xlsx-GO_BD_FB-Unnamed_20
Genes (238): ABCA7, ABCC3, ABCD3, ACACB, ACADL, ACHE, ACOT8, ACSL1, ACSS2, ADORA2A, AIRE, AKT1, ANAPC4, ANKRD17, AP1M1, AP1S1, AP3B2, APOA1, APOC2, APOH, ARCN1, ARFGEF2, ASF1A, ASH1L, ATF2, ATP1A2, ATP8B1, BIRC3, BLMH, BLOC1S1, BMAL1, BRINP1, C4BPB, CALM3, CASQ1, CATSPER4, CBFA2T3, CCDC88C, CCL7, CDC42, CDH1, CEMIP, CEP104, CFL1, CGN, CHD7, COPS3, COX6A1, CSK, CTDP1, CTH, CTSA, CTTNBP2, CUL1, CYLD, DENND1A, DGAT2, DGKG, DHX8, DNAH1, DNM1L, EDN1, EIF4A1, EPS15L1, ERN2, ESCO2, ESRP2, FAF1, FBXW7, FOSL2, FURIN, FZD4, GAB2, GABRG2, GAPDH, GAREM1, GCK, GHRL, GLI2, GLI3, GMNN, GOPC, GOSR1, GPATCH1, GPC1, GRB2, GRIK5, GSDMD, GSK3A, GSK3B, GSS, H3-3B, HACD3, HDAC5, HIF1A, HMBOX1, HMGB1, HNF1A, HOMER2, HSPA5, HTR2B, IFIH1, IGF2BP2, IRS2, KCNA1, KCNC1, KDM4B, KIF14, KIF20B, KIF22, KIF2A, KMT5C, LCAT, LEO1, LHX3, LIMA1, LRP5, LTO1, MAP1LC3A, MAP2, MAP3K4, MCM3AP, MEF2C, MGST2, MMP25, MTDH, NAE1, NAPA, NDE1, NFATC2, NFIB, NPM2, NR2E1, NRP1, NSD3, NTSR1, NUDT9, NUP98, OBSL1, OR10H5, OR8U1, ORMDL3, OSBPL2, OXTR, PARD3, PATZ1, PDGFRB, PGM1, PICALM, PIEZO1, PIGB, PITX3, PKD2L2, PKHD1, PPARG, PPARGC1A, PPM1F, PRDM7, PRKAG2, PRKAR2A, PRKCD, PRPF4, PRPF6, PSMA2, PSME4, PTDSS1, PTPN23, PTPRJ, RAD18, RAD51, RASAL2, RBBP8, REC8, RFC1, RFC2, RHBG, RHCE, RHOA, RIF1, RNASE8, ROCK2, ROS1, RPP30, RPS27A, RTN4, SACK1B, SART3, SATB2, SCN9A, SEMA5A, SERPINB1, SHOC2, SLC12A4, SLC22A2, SLC22A8, SLC25A42, SLC27A5, SLC28A1, SLC2A6, SLF2, SMARCA4, SMO, SMTN, SNAP23, SORBS1, SOS1, SP140, SRPK1, ST14, STX4, SYPL2, TACR2, TDG, TENM2, TESK2, THBS1, TIMM10, TLR3, TMED10, TRIM37, TRIP11, TRIT1, TSEN2, TYMS, TYRO3, UBE2B, UPF2, VAMP8, VEGFA, WAPL, WASF3, WDFY1, WFDC5, WFIKKN1, WIPI1, XBP1, ZNF638, ZPR1

Column: NIHMS1554664-supplement-Sup_DataSet_4.xlsx-GO_BD_FB-Unnamed_21
Genes (239): ABCD3, ABCG1, ACAA1, ACTN1, ACTR1B, ADCY7, ADRB3, AFG3L2, ANGPTL4, AP5M1, APOB, APOBEC3A, APOC2, ASH2L, ASPM, ATP1A4, ATP5F1B, ATP6V0A4, BAHD1, BAX, BCL6, BOD1L1, BPGM, BPI, BRD8, CACNB2, CAMK2G, CBL, CBX5, CCL2, CDC73, CDK5RAP3, CHD7, CHD8, CHMP5, CHRNA10, CHRNA3, CHRNB4, CLU, CNIH1, CNOT12, CNR1, COL4A1, COPS7B, COX5B, COX6A1, CPSF4, CRY2, CSNK2A2, CUL1, CYP19A1, DCPS, DDX19A, DGKZ, DHX9, DNASE2B, DNM2, DNMT3B, DYRK1B, EFNA5, EGR2, EHD1, EIF2AK2, ELAVL1, ELOVL7, ENAH, ERBB2, ERLIN1, ERP44, ETF1, EXOSC7, EYA1, FADS2, FAT1, FDX1, FGF10, FGF14, FGF17, FGF9, FLNC, FOLR1, FOXO3, FRY, FRYL, GAL3ST3, GATA4, GEN1, GNAI3, GNB1, GPLD1, GRIN2A, GRIN2D, GSK3A, GSK3B, GTF2F2, HACE1, HDAC4, HGF, HIP1, HIPK2, HNF1A, HNF4A, HPR, HRH2, IFT81, IL4, IRAK3, IRS2, JMJD6, KAT6B, KCNMB3, KMO, LAMP3, LEP, LIMA1, LONP2, MAGOH, MAP2, MAP2K1, MAPK3, MCL1, MDM2, MEF2C, MEPCE, MLH1, MPP2, MRTFA, MTMR3, MYH15, MYH7B, MYH8, MYO16, NFE2L2, NFYC, NOL11, NOX4, NR2E1, NR4A2, NRP1, NT5C2, NTN4, NUP153, OR10V1, OR11H4, P2RX7, PARD3, PARP11, PAX1, PCYOX1, PDE4B, PDE4D, PDGFRB, PES1, PICALM, PINK1, PLEKHG1, PPARGC1A, PPBP, PPP1R9B, PPP2R1A, PPP2R5D, PRKACA, PRSS3, PSME4, PTGIR, RAB3GAP2, RAB7A, RAD51, RBM24, RGS4, RIC1, RILPL2, RTN4R, RYR1, SART3, SEC22C, SERPINB6, SF3A2, SF3B5, SH3YL1, SHMT1, SIDT2, SIRT1, SLC18A3, SLC1A1, SLC22A4, SLC22A9, SLC39A14, SLC44A5, SLC4A10, SLC5A1, SLC8A1, SMARCE1, SNAPIN, SNX18, SORBS1, SORL1, SPO11, SPTBN2, SRRT, STARD3, STBD1, STMN4, STX2, SUFU, SYNE2, TAB2, TAOK2, TCP1, TEK, TERF1, TGFBR2, TGM4, THOC3, TIAM2, TIGAR, TJP1, TNFAIP3, TNIP3, TNN, TNP1, TP63, TSEN2, TTBK1, TTBK2, UBE2B, UBE2C, UBE2F, UFD1, VAMP3, VDAC3, VPS18, VPS9D1, WDR47, WNT11, XAB2, YIF1A, YTHDC2, ZNF106

Column: NIHMS1554664-supplement-Sup_DataSet_4.xlsx-GO_BD_FB-Unnamed_22
Genes (240): ABCB1, ACOT7, ACSL6, ACTR2, ADCY4, ADORA2A, AFF4, AKR1A1, AKT1, ALDH5A1, ALDOB, ANKS1B, ANXA1, AP1S1, APOA2, APOBEC3F, APOC3, APOC4, APOE, ARB2A, ARHGAP15, ARHGEF15, ARL1, ASPM, ATP13A1, ATP1B3, ATP5PB, ATRN, BABAM2, BAIAP2L2, BLOC1S6, BMPR2, BTBD1, CACNB3, CACNG7, CALM1, CAMK2B, CAMKK2, CAPG, CAPN10, CCL8, CDC25C, CHRNB2, CIC, CLNS1A, CNIH2, CNOT3, CPS1, CPSF4, CTH, CTNNA1, CTR9, CTTNBP2, CXADR, CYSTM1, DCAF1, DCUN1D3, DDHD2, DDX1, DDX23, DDX6, DGAT2, DGKE, DHH, DHX29, DNAH6, DSP, DYNLL1, EFNA2, EFNA3, EGR2, EIF2B4, EIF4A1, EMILIN1, EMX1, EPHB1, EPO, ERBIN, ERLIN2, ESR1, ETV2, EXOSC5, EZH2, EZR, FADS1, FAIM2, FGF22, FGFR1, FGFR2, FKBP6, FLT1, FSHR, GAPDH, GCK, GCKR, GLRB, GLYATL1, GNB1, GNB4, GNL3, GRIN3B, GTF3C5, HAGH, HDAC5, HMBOX1, HRG, HSD17B2, HYAL2, ICOS, IDE, IDI1, IFNB1, IGSF9B, INA, IST1, ITCH, ITGA4, KCNA2, KCNH3, KDM3B, KIF22, KLC1, LMAN1, LPL, LRP1, MAPKAPK5, MAU2, MCOLN3, MEF2D, MLLT10, MLYCD, MYBPH, NBN, NCAPD3, NCAPH, NEUROG1, NFATC2, NOS1AP, NR2E1, OR10H4, OR5A1, P2RX3, P2RX7, PARP1, PDE2A, PDE5A, PGAP1, PHLDB1, PIAS2, PIN1, PITPNM1, PITX1, PKP2, PLA2G12A, PLAUR, PNKP, PNPLA5, POLD1, PPARGC1A, PPM1A, PPP1R12A, PPP2CA, PREX1, PRKACA, PRKAG1, PRKCA, PRMT7, PRPF31, PRPF8, PTGS2, PTK2B, PVR, PYCARD, QKI, R3HCC1L, RAB11FIP5, RAB21, RAD18, RAD50, RAD51C, RFT1, RGP1, RIPK1, RNASET2, RNF125, RPP14, RPS6KB1, RSF1, RYR1, SAMD4B, SETDB1, SGK3, SH3PXD2A, SH3PXD2B, SIRT1, SIRT4, SLC22A4, SLC22A5, SLC26A1, SLC45A2, SLC47A1, SLC4A2, SLC5A4, SLC8A1, SMARCD3, SMG1, SMO, SNRPA, SNRPB2, SRF, STAG3, STARD9, STC1, SYT10, TAB2, TBC1D2, TENM4, TGFB1, THRA, TIMM29, TMED2, TMEM108, TNFRSF9, TNFSF11, TOP2A, TRIM32, TSEN54, TSPO, TUBA1B, TWIST1, UBC, UNC50, UROS, VAMP4, VDAC3, VRK1, VTI1B, WDR62, ZFYVE16, ZRANB3

Column: NIHMS1554664-supplement-Sup_DataSet_4.xlsx-GO_BD_FB-Unnamed_23
Genes (227): AKT2, AP1M2, APOA4, APOC2, APOE, AQP1, AQP7, ARAP2, ARCN1, ASPDH, ATG4D, ATP11B, ATP5F1E, ATP5MC3, ATXN3, AZIN2, BAG4, BMPR2, BRINP1, BTBD18, CACNA1I, CAD, CALM1, CALM3, CBX3, CCL1, CCND3, CCR4, CDC25B, CDK2, CDKN2A, CERT1, CETP, CHMP4B, CHRM3, CHRNA2, CHRNB4, CNN2, CNOT2, COQ10B, CREB1, CROCC, CSK, CTNNA1, CYBA, CYP17A1, CYP1A1, CYP2D6, DBH, DCLRE1B, DDX28, DECR1, DGKI, DHX15, DLGAP5, DNM2, DONSON, EFNA4, EGF, EHD1, EIF4G1, ELOVL2, ENDOG, ENTREP3, EPHA4, EPS15, ETV2, FABP3, FDPS, FERMT1, FERMT2, FEZ1, FEZF1, FGF4, FKBP8, FLT3LG, GBA1, GFRA4, GLI3, GLRX2, GML, GPC1, GPSM2, GRIK5, GRN, GTF3C6, H2AZ1, HACD1, HDAC4, HDAC5, HNRNPC, HSP90AA1, HTR1A, IHH, ING3, INPP5K, IRF4, KAT5, KDM2B, KIF14, KIF15, KIF16B, KIF22, KIF2A, KMT2D, KNTC1, LAMP3, LANCL1, LRP2, LSM5, MACF1, MAP2, MCOLN2, MDM2, MEF2C, MKNK2, MLH1, MPST, MTRR, MYH11, MYH9, MYOD1, MYRF, NAPA, NEDD4L, NEO1, NFAT5, NME5, NPPA, NQO2, NRP2, NTHL1, NUP85, OAS1, OPRK1, OR5A2, PARP3, PDE7A, PDGFRL, PGR, PHLPP1, PIK3R1, PINK1, PKLR, PLAU, PMP2, PNPLA3, POP5, PPIE, PPP1R9A, PPP3CA, PRM2, PRMT7, PRXL2B, PSEN2, PTPN2, PURA, PYGO2, PYM1, RAB1B, RAB3GAP1, RAD50, RAF1, RAN, RAPGEF3, RARS1, RGS9, RHOA, RIOK2, RPA1, RPP14, SART1, SCN2A, SEC23A, SEC31B, SFPQ, SGIP1, SIRT1, SIRT2, SLC11A2, SLC22A11, SLC22A5, SLC25A12, SLC26A7, SLC44A2, SLC50A1, SLC9A5, SLX4, SNAP23, SOD3, SPAG5, SPAST, SPHK2, SPIRE2, SPTBN4, SREBF1, SRF, STOML2, STRN, STX12, STX1B, TACR2, TERT, TESC, TIA1, TIPIN, TLR3, TNFAIP3, TNRC6C, TP73, TRAF3IP2, TRAF5, TRIM28, TRIM63, TRPC3, TYRO3, TYROBP, UMODL1, USP10, VAMP4, WAPL, WNT7A, XPC, YEATS4, ZNF365, ZNF638, ZW10

Column: NIHMS1554664-supplement-Sup_DataSet_4.xlsx-GO_BD_FB-Unnamed_24
Genes (222): ABCC2, ACADVL, ACVR1, ACVR2A, ADCY3, ADIPOQ, AFTPH, AGBL5, AHCY, ALDOA, AMOTL1, AP3B1, APOA2, APOC3, AQP3, ARHGEF5, ARL1, ASH2L, ATP5PB, ATP5PF, BMAL1, BMP6, BMPR1A, CALCA, CAPZB, CASP8, CAT, CCNT2, CD2, CDC14A, CDC25B, CEP170B, CHD5, CHMP2B, CHRNB2, CHRND, CKB, CLASP1, CLIP3, CLU, COPS2, CRX, CTNNA2, CYLD, CYP1A2, CYP26A1, DAG1, DDC, DDHD2, DDX1, DFFA, DGKA, DLG2, DMRTA2, DNAH7, DTX3L, DUS2, DYRK1A, ECH1, EFNA4-EFNA3, EIF2AK2, EIF4EBP1, ELOVL6, EME2, ESCO2, EVX1, EYA1, EZR, FABP5, FBXO11, FBXW7, FEN1, FGFR1, FLT3, GAL3ST1, GALR2, GAP43, GNAI2, GNMT, GPR88, GRIA2, GRIN3B, GSK3B, GSTM2, HIRA, HM13, HMOX1, HP1BP3, HPS4, HTR1F, IARS2, IDO1, IFT80, IGSF9B, IST1, ITCH, KAT5, KCNA1, KCNK13, KDM5A, KDM6B, KIF16B, KIF1C, KIF4B, KLC2, KLHL1, KMT2D, LIMCH1, LMF1, LRRC7, LTF, LUC7L3, MAP1B, MAP2K7, MAP3K1, MARK1, MARK2, MARS1, MC3R, MCF2L, MEF2C, MET, MMP14, MYBPC3, MYF6, MYH11, NAE1, NDUFA10, NEK6, NFE2L2, NHERF2, NIFK, NKX2-1, NMT1, NOP53, NR1H2, NRG1, NSFL1C, NUFIP1, NUP85, NUP93, OR5B12, P2RX7, PARD6A, PCID2, PDCD1, PDE4D, PHB2, PITPNM2, PKP1, POP5, PPARG, PPARGC1A, PPP2R5B, PPP3CA, PRKAR2A, PRKCD, PRR5L, PTGER3, PTPA, RAB3A, RAB3B, RANBP3, RBM25, RDX, RGS4, RGS9, RIPK2, RNASEL, RNF6, RNPS1, ROCK1, RORA, RPS6KA2, RRM2B, SAR1A, SART3, SCNN1G, SCO1, SEC24A, SERPINB6, SETD1A, SF3B3, SIRT1, SIRT2, SLC12A6, SLC22A13, SLC25A12, SLC26A2, SLC29A2, SLC44A3, SLC8A3, SMAD7, SMARCD3, SMC4, SMG6, SNAP29, SNX29, SORBS1, SPHK2, SPINT2, STAG3, STARD7, STIM2, STYK1, SYT4, TBL1XR1, TERF2, TGFBR1, TINF2, TIRAP, TMED2, TRPM2, UBE2B, UBE2Q1, VAMP8, VEGFA, WBP11, WRN, WRNIP1, XRN1, ZDHHC24

Column: NIHMS1554664-supplement-Sup_DataSet_4.xlsx-GO_BD_FB-Unnamed_25
Genes (211): ABCG1, ABL1, ACAP1, ACSF3, ADAMTS2, AKT2, ALOX5, AP4B1, APOA1, AQP2, ARL6IP1, ASIP, ATCAY, ATP2A2, BASP1, BAX, BAZ2A, BCL3, CACNA1D, CAMK2G, CARM1, CCK, CD93, CDC14B, CDC23, CDH1, CEP104, CHP1, CHRNA1, CHRNA4, CHTF18, CISH, CLTA, CNN2, CNOT1, COL18A1, COL19A1, COPS2, COX6A1, CPSF1, CREM, CRH, CTSA, CUL4A, CX3CR1, CYP1B1, CYP2C9, DDB1, DEDD, DEDD2, DHX9, DMGDH, DNAAF11, DST, EDN1, EGR2, EPHB6, ERBB2, ERBB3, ERGIC2, ERLEC1, EXO1, FASLG, FASTKD2, FEN1, FERMT1, FGF21, FLT3, FRS2, GLI3, GNAO1, GNMT, GPAT2, GPATCH1, GRIK5, H3-3B, H3C13, HGS, HIP1, HMGB1, HNF1A, HSP90AB1, HTR1B, HTR1D, IGSF9, IL1B, INPP5K, JPH4, KCNA1, KCNH2, KDM4C, KDR, KIF24, LIMA1, LRP2, LRRC8E, LSS, LY96, LYN, MAPK1, MAST2, MED15, MEIS3, MELK, MIEF1, MORN4, MPST, MRPS34, MUL1, MYF5, MYO18B, MYOM3, N4BP1, NANOS1, NCAPH, NDUFA2, NEO1, NHSL1, NKX3-2, NME8, NOD1, NRP2, OAZ3, OR5B2, PARP1, PDCD10, PDPR, PID1, PIGM, PIK3C3, PINK1, PITPNM3, PKN2, PLA2G1B, PLCG1, PLEKHA5, PPARG, PPARGC1A, PPIE, PPP4R4, PRKACB, PRPF40B, PTK2B, PTPN23, PTPRS, PUM2, PURA, PYCR3, RAB38, RAB5C, RAP1A, RAPGEF3, RBL1, RBM22, RELA, RFC2, RNF19A, RPGRIP1L, RPS19, RPS27A, RPS5, RWDD3, S100B, SCAP, SCARB1, SCN5A, SEC22A, SEC23B, SENP2, SIDT2, SIRT2, SLC22A10, SLC35C1, SLC4A2, SLC6A11, SLC8A3, SLF1, SMU1, SNW1, SRSF9, STAC3, STARD9, STAU1, TAB1, TAF12, TANK, TAOK1, TBC1D10A, TGFBR3, TJP1, TMED2, TMEM108, TNFRSF1A, TNFSF11, TRIM28, TRIP13, TRIP6, TXNDC9, TYR, UBE2B, UNC13A, VAX1, VCL, WASF3, WASHC2A, WNK1, WNT7A, XPO1, YEATS4, ZEB2, ZNF346

Column: NIHMS1554664-supplement-Sup_DataSet_4.xlsx-GO_BD_FB-Unnamed_26
Genes (204): AARS2, ABCG1, ACAT1, ACSL3, ACVR1B, ADCY8, AGO3, AKT3, AP1M2, AP3D1, APOA1, APOB, APOD, ARC, ARHGEF16, ATG12, ATG16L1, ATG5, ATP5MC3, ATP7B, ATXN1, BAG5, BCAR1, BCHE, BEST1, BPGM, C3AR1, CACNB3, CADM4, CAMKK2, CAMSAP3, CAPN3, CBX3, CCL25, CD3E, CDKN2C, CDT1, CHCHD6, CHMP4C, CHRNA2, CHRNB3, COMT, COPS6, CORO1A, CPEB2, CRP, CYP1A1, CYP1A2, CYP2C8, DBP, DGAT1, DISC1, DNASE1L3, DNM1L, DYNLL1, DYNLRB1, DYNLT1, EFNB3, EGR2, EIF2B4, ELOVL2, EPHX2, ETFB, EXO1, EXOSC7, FBXO45, FCER1G, FDPS, FGFR2, GAP43, GCK, GFRA3, GMIP, GNAO1, GNAS, GRM6, H2AC21, HACD3, HDAC1, INO80, ITPKC, KCND2, KCNJ6, KCNQ1, KDM2B, KIF16B, KNL1, LHPP, LHX3, LOXL2, LRP8, LRRC8C, MAP1B, MAP1S, MAPK1, MAPK14, MARS1, MLH3, MLIP, MMACHC, MOV10L1, MUC1, MVD, MVP, MYLK, MYO18A, NCALD, NCK2, NCSTN, NEDD4, NFATC2, NFKBIA, NIBAN2, NKX2-1, NOD2, NR1D1, NR4A3, NT5C, OR6T1, OR9I1, P2RX4, PARK7, PDGFRA, PIK3CG, PIK3R2, POTEE, PPM1F, PPP3CA, PRDX1, PRKACA, PRMT5, PRMT7, PTGIS, PTK6, PTPRB, RAB11A, RAD51, RALB, RBX1, REST, RHOA, RIGI, RILPL1, RNASE4, RNF6, RPLP0, SALL4, SATB2, SCARF1, SCNN1B, SDF4, SETDB1, SF3B2, SF3B6, SGSM3, SIDT2, SIPA1L3, SIRT1, SLC22A14, SLC26A3, SLC28A1, SLC28A3, SLC44A5, SLC4A5, SLC50A1, SLF1, SLK, SMARCD3, SMG6, SOS1, SRSF6, STX16, STX1A, STX1B, SYNJ2, TDRD3, TECTA, TFF1, TIMM10, TIMP2, TNC, TNFAIP3, TNPO1, TOLLIP, TPM3, TRAF3IP2, TRIM71, TSPAN2, TSPO, TST, TUBB1, TUBG2, UBE2I, UCHL1, UFD1, UQCRQ, VPS33A, XAB2, XRCC6, XYLT1, YTHDC1, ZBTB16, ZPR1, ZW10

Column: NIHMS1554664-supplement-Sup_DataSet_4.xlsx-GO_BD_FB-Unnamed_27
Genes (205): AAAS, ACACB, ACOD1, ACTN2, ADCY9, ADCYAP1, ADK, AGA, AP3B1, APOBEC3F, ARG2, ATG10, ATP13A1, ATP5F1C, ATP6V0B, AURKA, BHLHE41, BLM, BMP7, BMPR1A, BRCA2, BRD1, CACNA1C, CALM1, CAPN1, CAV1, CAVIN1, CBFA2T3, CCR7, CD59, CD63, CDK5, CDO1, CHRM3, CHRNA10, CHRNA6, CIP2A, CISD1, CLTC, CNR1, COPS6, COX5B, CPEB1, CPEB4, CRTAM, CTNNA2, CTNNB1, CYBA, CYP19A1, DAB2IP, DAG1, DHH, DHX32, DIS3, DLD, DLX5, DNAH5, DUSP3, E2F8, EDN2, EFNA1, EIF3I, EP300, EPHB3, EPS15, ERLIN1, FABP3, FCN1, FGF10, FGF20, FGFR2, FOLR1, FOS, FOXO3, GBF1, GCDH, GNAI3, GNAS, GNMT, GPS1, GRHL2, GSK3A, HDAC9, HMGB2, HSPD1, ICAM1, IGF2BP2, IGFBP5, ITGB1BP1, KCNJ3, KDELR1, KIF16B, KIF5A, KLC1, KMT2A, LCAT, LGALS3, LRRC8D, LYN, MAP1B, MAP1LC3A, MAPK1, MAVS, MBP, MTMR3, MVD, MYL6, MYO15A, MYO1C, MYPN, MYRF, NBN, NCAPH, NDE1, NEUROD1, NKD1, NPY, NSRP1, NUP98, OCA2, OLA1, OLFM2, OMA1, OR5T2, OR9G4, OSBP2, OXT, PACSIN2, PCNA, PDGFB, PDGFRB, PDPK1, PF4, PLA2G10, PLA2G1B, PLA2G3, PLPP1, PNPLA7, POLQ, PPP3CA, PRDM1, PRKAG1, PRKCA, PRPF19, PTPN4, RBCK1, RBM7, REXO2, RGS17, RGS4, RNF112, ROCK1, RPGRIP1, RPTOR, RRS1, SAA1, SCN10A, SF3B1, SF3B2, SLC10A1, SLC17A7, SLC22A13, SLC22A25, SLC23A1, SLC25A1, SLC26A5, SLC4A9, SLC5A6, SMC2, SMG1, SMYD2, SNAP25, SNRPA, SNX24, SORBS2, SOX6, SPRY2, SRC, STK11, STX16, SUMO2, SYT4, TANC1, TCP1, TDG, TDRD1, THEM5, TIAM2, TM6SF2, TP73, TRIM9, TRPC1, TRPV4, UBC, UBE2D1, UBR4, VPS9D1, VRK1, WBP2NL, WNK1, XRCC3, YKT6, ZFYVE19, ZFYVE26, ZNF622
